Source: Rummagene, which extracts columns of genes from supplementary tables. Genes are given as human symbols even where the study used another organism, and not in the table's order.

Genes (10): BGLAP, CD44, CD9, GAPDH, LPL, NANOG, NT5E, PTPRC, THY1, ZFP42
Column: v1.xml-Table_1-Gene

Paper: PMC13590167
